Source: Rummagene, which extracts columns of genes from supplementary tables. Genes are given as human symbols even where the study used another organism, and not in the table's order.

Genes (36): PHF5A NAA30 TOP1MT TMEM9 LPAR5 MRNIP ZNF684 MOCS1 ALDH9A1 PMPCA TSPAN31 SPIB VHL GPAA1 BLCAP CYB561A3 CLDN5 LDLRAP1 USP11 TSR3 COQ10A GPA33 FN3KRP PIGU PEX3 PRICKLE1 FANCF COQ6 EI24 SLC2A11 CD19 NDUFAF3 TBCB OLFM4 DYNLT3 NSUN7
Column: ijms-25-12653.nxml-Table_2-Gene_Symbol

Paper: PMC11641058
